Gene lists read by software from the paper's tables and supplementary files (Rummagene). Names were converted to human gene symbols, whatever the organism studied; row order is not kept.

Genes (16): WNT8A, WNT8B, WNT3A, WNT1, WNT11, WNT7B, WNT5A, WNT4, WNT9B, WNT5B, WNT3, WNT2B, WNT16, WNT10A, WNT10B, WNT9A
Column: srep01266.nxml--WNTs
Caption: housekeeping genes SDHA44 and GAPDH45, which were previously published. Primer sequences are listed in **Table 3**  Primer sequences used for real time PCRCTNNBL1RYKFZD7LRP6DKK1WNT3WNT11GAPDHSDHA

Genes (14): FZD4, CHURC1, FZD2, LRP5, FZD8, FZD1, FZD10, FZD5, FZD9, FZD7, FRZB, FZD3, FZD6, LRP6
Column: srep01266.nxml--Canonical_signaling_proteins
Caption: housekeeping genes SDHA44 and GAPDH45, which were previously published. Primer sequences are listed in **Table 3**  Primer sequences used for real time PCRCTNNBL1RYKFZD7LRP6DKK1WNT3WNT11GAPDHSDHA

Genes (11): DVL1, DVL2, LMNB1, APC, DVL3, AXIN2, GAPDH, CSNK1A1, GSK3B, AXIN1, CTNNBL1
Column: srep01266.nxml--Unnamed_4
Caption: housekeeping genes SDHA44 and GAPDH45, which were previously published. Primer sequences are listed in **Table 3**  Primer sequences used for real time PCRCTNNBL1RYKFZD7LRP6DKK1WNT3WNT11GAPDHSDHA

Genes (17): RSPO1, RSPO3, DKK2, WIF1, SFRP1, ROR2, NDP, SFRP2, SRC, RYK, RSPO4, RSPO2, DKK3, SFRP5, CAMK2D, DKKL1, SFRP4
Column: srep01266.nxml--Unnamed_6
Caption: housekeeping genes SDHA44 and GAPDH45, which were previously published. Primer sequences are listed in **Table 3**  Primer sequences used for real time PCRCTNNBL1RYKFZD7LRP6DKK1WNT3WNT11GAPDHSDHA

Genes (9): CTNNBL1, SDHA, DKK1, RYK, WNT11, LRP6, GAPDH, FZD7, WNT3
Column: srep01266.nxml--Gene_name
Caption: housekeeping genes SDHA44 and GAPDH45, which were previously published. Primer sequences are listed in **Table 3**  Primer sequences used for real time PCRCTNNBL1RYKFZD7LRP6DKK1WNT3WNT11GAPDHSDHA

Paper: PMC3569626
